Paper: PMC11044431
Source: Rummagene, which extracts columns of genes from supplementary tables. Genes are given as human symbols even where the study used another organism, and not in the table's order.

Column: 12864_2024_10294_MOESM2_ESM.xls-Sheet1-Additional_file_2_The_list_of_all_m6A_regulators
Genes (26): ALKBH5 CBLL1 ELAVL1 FMR1 FTO HNRNPA2B1 HNRNPC IGF2BP1 IGFBP1 IGFBP2 IGFBP3 LRPPRC METTL14 METTL16 METTL3 RBM15 RBM15B RBMX VIRMA WTAP YTHDC1 YTHDC2 YTHDF1 YTHDF2 YTHDF3 ZC3H13

Column: 12864_2024_10294_MOESM5_ESM.xls-Sheet1-Additional_file_5_The_list_of_major_histocompatibility_complex_MHC_-related_genes
Genes (23): HFE HLA-A HLA-B HLA-C HLA-DMA HLA-DMB HLA-DOA HLA-DOB HLA-DPA1 HLA-DPB1 HLA-DQA1 HLA-DQA2 HLA-DQB1 HLA-DQB2 HLA-DQB3 HLA-DRA HLA-DRB1 HLA-DRB3 HLA-DRB4 HLA-DRB5 HLA-E HLA-F HLA-G

Column: 12864_2024_10294_MOESM8_ESM.xlsx-Sheet1-Additional_file_8_Hub_Genes
Genes (209): ABCE1 ACSL3 AGPAT5 ALG6 ANAPC10 ANKMY2 ANKRD46 API5 APIP ARB2A ARFGEF2 ARID4A ARID5B ARL1 ARL8B ATF2 ATP2C1 ATP6V1C1 BAZ2A BBS10 BET1 BRCC3 BRIX1 BTBD1 BZW2 C10orf88 C6orf120 CAND1 CBR4 CCDC88A CCNC CCNT2 CCT4 CD226 CEP135 CEP290 CEP57 CHMP2B CILK1 CLASP2 CLN5 COPS8 COQ2 COX11 CREBZF CRNKL1 CSNK1A1 CSTF2T CUL4B CUL5 CYCS CYP20A1 DIPK1A DNAJC24 DNAJC9 DNM1L DONSON DOP1A DUSP11 DYNC1LI1 EBAG9 EED ENOPH1 ENPP4 EPS15 EXOC1 FASTKD1 FBXO28 FBXO3 FEM1B FNDC3A FNTA FPGT FUBP1 FUT4 GCH1 GLCE GMNN GNPAT GOLGA4 GOLT1B GTF2E1 HDAC2 HLTF HPF1 IFT57 IFT74 IPO5 IPO7 ITPR2 JAK2 KATNA1 KLHL20 KLHL9 KRR1 KTN1 LACTB2 LIMA1 LIN7C LSM8 LZTFL1 MAK16 MAP3K7 MAPK6 MCFD2 MINDY3 MNAT1 MORC3 MRPL35 MRPS35 MRS2 MTFR1 MTM1 MTREX MTX2 NDFIP1 NEMP1 NETO2 NOC3L NRAS NUP155 NUP54 OPA1 OSTM1 OXCT1 OXSM PAQR3 PDE3B PDS5B PHIP PIGA PIGF PIK3C2A PLEKHF2 PMPCB PMS1 PRB1 PRPF18 PRPF39 PRPS2 PTPN2 RADX RANBP6 RAP1B RAP1GDS1 RBM15 RETREG1 RIOK2 RNF6 RRAS2 RRN3 RRP15 RSF1 RYK SEC23IP SEPHS1 SIRT1 SKIC3 SLC25A24 SLC38A6 SLC39A8 SMARCE1 SMC4 SMC6 SNX13 SNX4 SS18L1 SSR1 SSR3 STAM STRN3 TAF1B TAF5 TBC1D15 TBCE TBL1XR1 TCERG1 TCFL5 THUMPD2 TMED2 TMEM14A TMEM168 TMEM39A TMPO TNFAIP8 TOGARAM1 TOMM20 TPK1 TRDMT1 TSC2 UBA2 UBE2D2 UBE2E1 UBXN8 UCHL5 UEVLD UPF3B VAMP4 VAT1 WDR12 WRN YTHDC2 ZDHHC13 ZNF12 ZNF184 ZNF354A ZNF45 ZNF7 ZNHIT6
